Paper: PMC10620558
Gene lists read by software from the paper's tables and supplementary files (Rummagene). Names were converted to human gene symbols, whatever the organism studied; row order is not kept.

Column: 2022_282617_BUSCHHORN_SUPPL_TABS3.xlsx-corr_analysis_lab_val_Pearson-gene_name
Genes (154): ABTB2 ACSM1 ADM5 AGMAT AGRP ANKRD2 ANXA2 AP4B1 ARNT2 ARRDC3 ASB4 ATRNL1 B4GALT4 BEND7 BNIP5 C1orf56 C22orf31 CABLES1 CELA1 CFAP141 CFAP418 CLDND2 COL4A5 COX7A1 CRYBB3 CTBP2 CYP3A5 DIAPH2 DMBT1 DMRTC1B DNAAF9 DPPA4 DYNLT5 ELOVL2 EPHA4 EVI5 EXPH5 FAM241A FGD2 FGGY FHIP1A FIGN FLT3 FN1 FNIP2 FREM2 FRMD3 GFOD1 GJB1 GMNC GNAQ GOLM1 GPRC5D GTPBP8 H3C8 HHIPL1 IGF2BP2 IL13 IL15 IL27 IL5 IQGAP2 JDP2 KCNA2 KCNJ1 KCNJ5 KCNK18 LAMC1 LPA LPO LRMDA LURAP1L LYPD2 MAL MCF2 MEP1A MPEG1 MPP7 MS4A13 MS4A5 MUC12 MYCL NAV3 NEURL2 NF1 NOS1AP NUDCD1 OPN4 OSTCP2 PARD3 PARD3B PCED1A PDLIM5 PIAS2 PLA2G2C PPP1R9A PRKD3 PROC PRODH2 PRSS8 PTPRB PURB PXYLP1 RASGEF1A REDIC1 REXO5 RIMBP2 RNF125 RPAIN SCIMP SCNN1D SCRG1 SDK1 SGMS2 SH2D1B SIK2 SLC1A5 SLC25A52 SLC29A3 SLC45A1 SLC7A10 SLX4IP SMPD3 SPAM1 SPATA1 SPATA6 SPDYA SPOCK2 SPTSSB SRGAP2 SRGAP2B SRGAP2C SUSD4 TAFA2 TERB1 TMEM160 TMEM72 TMTC2 TNNC1 TRIM16 TRIM46 UBE2N UBE2S ULBP2 USP31 USP43 VSTM4 VWA5B1 WDFY2 WNT7A ZBTB16 ZC3H11B ZNF32 ZNF658

Column: 2022_282617_BUSCHHORN_SUPPL_TABS3.xlsx-cor_analysis_lab_val_Spearman-gene_ID
Genes (76): ABCA4 ANO6 ANXA13 ATG10 ATP8B4 BCL11B BRAT1 BRIP1 CACNB4 CCR7 CD3G CD6 CD8B CEP112 CFAP68 CNTLN COX7A1 CPA5 CPNE8 CRTC1 DEFB1 DRC3 DYRK4 DZIP1 EMP3 EPHA4 EVI5 F13A1 FANCG FLT3 FN1 FRMD3 GADD45A IGF2BP2 IQGAP2 KCTD17 LRMDA MBNL1 NAPG NBPF12 NOS1AP NTPCR NUDCD1 NXF3 PDLIM5 PIM2 PLAUR PLCB1 PROC PRSS27 RASSF6 REXO5 RIMBP2 RIPPLY3 RUBCNL SC5D SCNN1D SERPINB11 SLC1A5 SLC25A24 SLC43A2 SLCO6A1 SMIM47 SNX24 SPAG7 SPOCK2 SRGAP2B STS SYNGR2 TBX1 TMEM144 TMT1A UBE2N USP20 WDFY2 ZMAT1

Column: 2022_282617_BUSCHHORN_SUPPL_TABS3.xlsx-cor_analysis_lab_val_Spearman-gene_name
Genes (76): ABCA4 ANO6 ANXA13 ATG10 ATP8B4 BCL11B BRAT1 BRIP1 CACNB4 CCR7 CD3G CD6 CD8B CEP112 CFAP68 CHN2 CNTLN COX7A1 CPA5 CPNE8 CRTC1 DEFB1 DRC3 DYRK4 DZIP1 EMP3 EPHA4 EVI5 F13A1 FANCG FLT3 FN1 FRMD3 GADD45A IGF2BP2 IQGAP2 KCTD17 LRMDA MBNL1 NAPG NBPF12 NOS1AP NTPCR NUDCD1 NXF3 PDLIM5 PIM2 PLAUR PLCB1 PROC PRSS27 RASSF6 REXO5 RIMBP2 RIPPLY3 RUBCNL SC5D SCNN1D SERPINB11 SLC1A5 SLC25A24 SLC43A2 SLCO6A1 SNX24 SPAG7 SPOCK2 SRGAP2B STS SYNGR2 TBX1 TMEM144 TMT1A UBE2N USP20 WDFY2 ZMAT1

Column: 2022_282617_BUSCHHORN_SUPPL_TABS2.xlsx-Figure2B_as_table-gene_ID
Genes (568): ABHD2 ABRACL ABTB3 ACAT1 ADGRE2 ADNP ADRB2 AFTPH AGO2 AGO4 AGPS AGTPBP1 AHCTF1 AMPD2 ANKIB1 ANKRD13D ANKRD44 ANPEP APC APCDD1 APOBR AQP9 ARFGEF2 ARHGAP23 ARHGAP26 ARID1A ARL15 ARRDC4 ASAP1 ATG2A ATM ATP11B ATP13A3 ATP2B1 ATP9B ATXN7 AURKA B4GALT5 B4GALT6 BACH2 BCL11B BCL2L1 BCL2L15 BEND7 BGN BIRC6 BOD1 BOD1L1 BPNT2 BRAF BRD10 BRD4 BTBD9 C12orf57 C5AR1 CACUL1 CALR CAMK1D CAPN5 CASS4 CBX6 CCDC200 CCDC88A CCDC88B CCNB1 CCNB2 CCNY CD69 CD79B CDC42SE2 CDCA7 CDKN2D CDKN3 CELF1 CENPL CERS6 CH25H CHD2 CHD8 CHPT1 CHST11 CHST15 CHSY1 CITED2 CKS1B CLASP2 CLEC7A CMIP CNRIP1 COA4 COL17A1 COL1A1 COL1A2 COL24A1 COL2A1 COL3A1 COL6A1 COL6A3 COP1 COQ7 CPEB4 CPSF3 CRACD CRIM1 CROCC CRTC2 CSNK1D CTDP1 CTNNA3 CTSK CUL3 CXCL16 CXCL2 CXCL8 CYRIA CYTH1 CYTH3 DCAF13 DCN DDX60 DENND5A DISC1 DLEU7 DLGAP5 DNAJA1 DNAJB1 DNAJB4 DNASE1L3 DNHD1 DOCK4 DOCK5 DPYD DSC2 DSCAML1 DTX4 DYRK1A E2F2 E2F7 EAF2 EBF3 EEFSEC EFEMP1 EFR3A EGR1 EIF2AK2 EIF4G3 ENO4 EPCAM EPHB1 EPHB2 EPX ERGIC1 ERN1 ETFBKMT ETV6 FAM234B FBN2 FBXL20 FBXO11 FBXO33 FBXW7 FCGR3A FCGR3B FCHSD2 FFAR3 FMR1 FOS FOSB FOSL2 FOXJ3 FOXN3 FOXO1 FRRS1 FUNDC1 GAA GAB2 GALNT10 GAS6 GATAD2B GCSAM GDF15 GGH GGTA1 GLUL GMDS GNAQ GNAT2 GNPDA1 GNPTAB GPATCH8 GPR61 GRB10 GRK3 GXYLT2 GZMK H1-4 H1-5 H2AC11 H2AC12 H2AC13 H2AC20 H2AC4 H2AC8 H2BC10 H2BC11 H2BC15 H2BC18 H2BC21 H2BC3 H2BC5 H2BC8 H2BC9 H3C12 H3C15 H3C8 H4C1 H4C12 H4C16 H4C2 H4C5 HBG1 HBG2 HELZ HEMK2 HERC3 HIPK2 HLA-E HSP90B1 HSPA5 HSPA8 HSPD1 HSPH1 IBSP IER2 IER3 IER5 IFI27 IFNG IGFBP4 IL10RA IL13 IL18R1 IL1B IL1R1 INPP5A INSL6 ITGA5 ITGAX ITPK1 ITPKA ITPR2 JARID2 JCHAIN JUN JUNB KANSL1 KAT2B KAT6A KAT6B KCMF1 KCNQ5 KCTD20 KDM3B KDM4A KDM6A KDM7A KIAA0232 KIAA0930 KIF13A KIF16B KIRREL3 KMT2A KMT2D LCORL LGR4 LITAF LMBR1 LMTK1 LOC400499 LPGAT1 LRMDA LRP10 LRRC37A3 LTB LUM LYN LYPD8 MAD2L1 MALT1 MAML2 MAML3 MAN1A2 MAP2K4 MAP3K2 MAP3K3 MAP4K4 MAPK8 MBD2 MECP2 MED13 MED13L MEF2D MEIOC MEMO1 METRNL MGP MICAL2 MINK1 MMP2 MOSMO MRPL18 MRPS33 MS4A1 MS4A3 MSI2 MSL1 MTMR11 MYNN MYO15A MYO1F MYO9B NAMPT NBPF10 NBPF14 NBPF19 NBPF26 NCOA1 NCOA2 NCOA3 NDUFB5 NEDD9 NEK7 NFKBIZ NIBAN1 NIN NLRP1 NR4A1 NT5C2 NUAK2 NUDCD1 NUMB OAZ2 OGFRL1 OLFML2B ORAI2 OSM PACS1 PACSIN2 PAG1 PAM PAN3 PARP12 PARP16 PBX3 PBXIP1 PCNX1 PDE3B PDE4B PDE6H PDLIM7 PELI2 PF4 PGCKA1 PHC2 PHLPP1 PHOSPHO1 PHOSPHO2 PICALM PIK3CA PIK3R5 PITPNA PLAG1 PLCB1 PLD3 PLEKHA2 PLEKHM3 PLK2 PLXDC2 PLXNC1 PMAIP1 PNOC PNPO PP2D1 PPBP PPCDC PPM1A PPM1B PPP1R15A PPP1R16B PPP1R3B PPP1R9A PPP2R5E PPP3CA PRDX3 PREX1 PRG2 PRH1 PRKCA PRKCB PRKX PRLR PRMT2IP PRSS12 PUM2 PURB PYROXD2 QKI R3HDM4 RAB8B RABGAP1 RALGAPA2 RAP1GAP RAP1GAP2 RAPGEF1 RAPGEF2 RARRES1 RASA2 RASD1 RB1CC1 RBL2 RBM47 REDIC1 RELCH RFLNB RFX7 RGS1 RICTOR RILPL2 RIPOR3 RLIG1 RNASE1 RNF145 RNF149 RNF169 RNPEPL1 RPEL1 RPS6KA3 RSF1 RWDD2A SAMD4B SAMTOR SCAF8 SCMH1 SDC2 SEC14L1 SEMA4D SERPINF1 SESTD1 SIPA1L1 SIPA1L2 SLC11A1 SLC12A6 SLC16A3 SLC22A15 SLC23A2 SLC24A3 SLC25A37 SLC43A2 SLC49A4 SLC71A2 SLCO3A1 SLMAP SMCHD1 SMOX SMURF1 SMURF2 SNN SNRK SOCS2 SORL1 SOX5 SP3 SPP1 SPPL3 SPTB SRGAP2C SRPK2 SRSF7 SSH2 ST3GAL1 ST3GAL4 STK40 STOX2 STXBP5 SUSD6 SYAP1 SYNJ1 TAB2 TAFA2 TANC2 TASL TATDN1 TBL1X TCF20 TENT4B TET3 TEX14 TGFBR1 TGFBR2 TLE3 TMCC1 TMCC3 TMEM106C TMEM107 TMEM127 TMEM181 TMEM184B TMEM40 TMEM45A TMEM52B TMEM65 TNFRSF1B TNRC6B TP53INP1 TRAPPC10 TREML4 TRIM33 TRIM58 TRPS1 TSPAN13 TSPAN17 TSPOAP1 TUBB1 TULP2 TUT7 UBASH3B UBE2E2 UBE2H UBE2NL UBE2O UBE2T UBN1 UBR5 UNKL URGCP USF3 USP24 VCAN VOPP1 VPREB3 VPS13B VPS54 WDFY3 WDR26 WDR48 WDR7 WDR74 WWC2 XKR8 XPO6 YY1AP1 ZCCHC2 ZDHHC18 ZDHHC20 ZDHHC7 ZEB1 ZEB2 ZFAND3 ZFP36 ZHX2 ZNF184 ZNF236 ZNF292 ZNF516 ZNF543 ZNF98 ZSCAN31 ZSWIM6

Column: 2022_282617_BUSCHHORN_SUPPL_TABS2.xlsx-Figure2B_as_table-gene_name
Genes (569): ABHD2 ABRACL ABTB3 ACAT1 ADGRE2 ADNP ADRB2 AFTPH AGO2 AGO4 AGPS AGTPBP1 AHCTF1 AMPD2 ANKIB1 ANKRD13D ANKRD44 ANPEP APC APCDD1 APOBR AQP9 ARFGEF2 ARHGAP23 ARHGAP26 ARID1A ARL15 ARRDC4 ASAP1 ATG2A ATM ATP11B ATP13A3 ATP2B1 ATP9B ATXN7 AURKA B4GALT5 B4GALT6 BACH2 BCL11B BCL2L1 BCL2L15 BEND7 BGN BIRC6 BOD1 BOD1L1 BPNT2 BRAF BRD10 BRD4 BTBD9 C12orf57 C5AR1 CACUL1 CALR CAMK1D CAPN5 CASS4 CBX6 CCDC200 CCDC88A CCDC88B CCNB1 CCNB2 CCNY CD69 CD79B CDC42SE2 CDCA7 CDKN2D CDKN3 CELF1 CENPL CERS6 CH25H CHD2 CHD8 CHPT1 CHST11 CHST15 CHSY1 CITED2 CKS1B CLASP2 CLEC7A CMIP CNRIP1 COA4 COL17A1 COL1A1 COL1A2 COL24A1 COL2A1 COL3A1 COL6A1 COL6A3 COP1 COQ7 CPEB4 CPSF3 CRACD CRIM1 CROCC CRTC2 CSNK1D CTDP1 CTNNA3 CTSK CUL3 CXCL16 CXCL2 CXCL8 CYRIA CYTH1 CYTH3 DCAF13 DCN DDX60 DENND5A DHFR DISC1 DLEU7 DLGAP5 DNAJA1 DNAJB1 DNAJB4 DNASE1L3 DNHD1 DOCK4 DOCK5 DPYD DSC2 DSCAML1 DTX4 DYRK1A E2F2 E2F7 EAF2 EBF3 EEFSEC EFEMP1 EFR3A EGR1 EIF2AK2 EIF4G3 ENO4 EPCAM EPHB1 EPHB2 EPX ERGIC1 ERN1 ETFBKMT ETV6 FAM234B FBN2 FBXL20 FBXO11 FBXO33 FBXW7 FCGR3A FCGR3B FCHSD2 FFAR3 FMR1 FOS FOSB FOSL2 FOXJ3 FOXN3 FOXO1 FRRS1 FUNDC1 GAA GAB2 GALNT10 GAS6 GATAD2B GCSAM GDF15 GGH GGTA1 GLUL GMDS GNAQ GNAT2 GNPDA1 GNPTAB GPATCH8 GPR61 GRB10 GRK3 GXYLT2 GZMK H1-4 H1-5 H2AC11 H2AC12 H2AC13 H2AC20 H2AC4 H2AC8 H2BC10 H2BC11 H2BC15 H2BC18 H2BC21 H2BC3 H2BC5 H2BC8 H2BC9 H3C12 H3C15 H3C8 H4C1 H4C12 H4C2 H4C5 HBG1 HBG2 HELZ HEMK2 HERC3 HIPK2 HLA-E HSP90B1 HSPA5 HSPA8 HSPD1 HSPH1 IBSP IER2 IER3 IER5 IFI27 IFNG IGFBP4 IL10RA IL13 IL18R1 IL1B IL1R1 INPP5A INSL6 ITGA5 ITGAX ITPK1 ITPKA ITPR2 JARID2 JCHAIN JUN JUNB KANSL1 KAT2B KAT6A KAT6B KCMF1 KCNQ5 KCTD20 KDM3B KDM4A KDM6A KDM7A KIAA0232 KIAA0930 KIF13A KIF16B KIRREL3 KMT2A KMT2D LCORL LGR4 LITAF LMBR1 LMTK1 LPGAT1 LRMDA LRP10 LRRC37A3 LTB LUM LYN LYPD8 MAD2L1 MALT1 MAML2 MAML3 MAN1A2 MAP2K4 MAP3K2 MAP3K3 MAP4K4 MAPK8 MBD2 MECP2 MED13 MED13L MEF2D MEIOC MEMO1 METRNL MGP MICAL2 MINK1 MMP2 MOSMO MRPL18 MRPS33 MS4A1 MS4A3 MSI2 MSL1 MT-CO1 MTMR11 MYNN MYO15A MYO1F MYO9B NAMPT NBPF10 NBPF14 NBPF19 NBPF26 NCOA1 NCOA2 NCOA3 NDUFB5 NEDD9 NEK7 NFKBIZ NIBAN1 NIN NLRP1 NR4A1 NT5C2 NUAK2 NUDCD1 NUMB OAZ2 OGFRL1 OLFML2B ORAI2 OSM PACS1 PACSIN2 PAG1 PAM PAN3 PARP12 PARP16 PBX3 PBXIP1 PCNX1 PDE3B PDE4B PDE6H PDLIM7 PELI2 PF4 PGCKA1 PHC2 PHLPP1 PHOSPHO1 PHOSPHO2 PICALM PIK3CA PIK3R5 PITPNA PLAG1 PLCB1 PLD3 PLEKHA2 PLEKHM3 PLK2 PLXDC2 PLXNC1 PMAIP1 PNOC PNPO POLR2J3 PP2D1 PPBP PPCDC PPM1A PPM1B PPP1R15A PPP1R16B PPP1R3B PPP1R9A PPP2R5E PPP3CA PRDX3 PREX1 PRG2 PRH1 PRKCA PRKCB PRKX PRLR PRMT2IP PRSS12 PUM2 PURB PYROXD2 QKI R3HDM4 RAB8B RABGAP1 RALGAPA2 RAP1GAP RAP1GAP2 RAPGEF1 RAPGEF2 RARRES1 RASA2 RASD1 RB1CC1 RBL2 RBM47 REDIC1 RELCH RFLNB RFX7 RGS1 RICTOR RILPL2 RIPOR3 RLIG1 RNASE1 RNF145 RNF149 RNF169 RNPEPL1 RPEL1 RPS6KA3 RSF1 RWDD2A SAMD4B SAMTOR SCAF8 SCMH1 SDC2 SEC14L1 SEMA4D SERPINF1 SESTD1 SIPA1L1 SIPA1L2 SLC11A1 SLC12A6 SLC16A3 SLC22A15 SLC23A2 SLC24A3 SLC25A37 SLC43A2 SLC49A4 SLC71A2 SLCO3A1 SLMAP SMCHD1 SMOX SMURF1 SMURF2 SNN SNRK SOCS2 SORL1 SOX5 SP3 SPP1 SPPL3 SPTB SRGAP2C SRPK2 SRSF7 SSH2 ST3GAL1 ST3GAL4 STK40 STOX2 STXBP5 SUSD6 SYAP1 SYNJ1 TAB2 TAFA2 TANC2 TASL TATDN1 TBL1X TCF20 TENT4B TET3 TEX14 TGFBR1 TGFBR2 TLE3 TMCC1 TMCC3 TMEM106C TMEM107 TMEM127 TMEM181 TMEM184B TMEM40 TMEM45A TMEM52B TMEM65 TNFRSF1B TNRC6B TP53INP1 TRAPPC10 TREML4 TRIM33 TRIM58 TRPS1 TSPAN13 TSPAN17 TSPOAP1 TUBB1 TULP2 TUT7 UBASH3B UBE2E2 UBE2H UBE2NL UBE2O UBE2T UBN1 UBR5 UNKL URGCP USF3 USP24 VCAN VOPP1 VPREB3 VPS13B VPS54 WDFY3 WDR26 WDR48 WDR7 WDR74 WWC2 XKR8 XPO6 YY1AP1 ZCCHC2 ZDHHC18 ZDHHC20 ZDHHC7 ZEB1 ZEB2 ZFAND3 ZFP36 ZHX2 ZNF184 ZNF236 ZNF292 ZNF516 ZNF543 ZNF98 ZSCAN31 ZSWIM6
